Source: Rummagene, which extracts columns of genes from supplementary tables. Genes are given as human symbols even where the study used another organism, and not in the table's order.

Genes (9): ZEB1 BCL6 CIITA KIF2C TP53 PTEN LONP1 SAMD1 DTL
Column: v1.xml-TABLE_1-Substrates; v2.xml-TABLE_1-Substrates

Paper: PMC13394945
